Gene lists read by software from the paper's tables and supplementary files (Rummagene). Names were converted to human gene symbols, whatever the organism studied; row order is not kept.

Genes (12): ABRA ARHGEF4 BMP6 CCNE1 FOXM1 GAL LIMK1 RTKN2 SLC10A6 SPON1 THEM5 TTK
Column: OMCL2019-4748312.nxml--Gene
Caption: mRNA levels correlated positively with GHSR mRNA in human prostate tissues (R > 0.5) (**Table 2**)  Correlation analysis for mRNAs of genes selected from microarray analysis with mRNAs of GHSR and PSA, based on mRNA detection by RT-PCR in human prostate tissues (samples from 12 patients for each gene)With GHSRBMP6TTKCCNE1FOXM1GALSPON1LIMK1RTKN2ARHGEF4ABRASLC10A6THEM5

Paper: PMC6893282
